Paper: PMC7017630 (part 5 of 13)
Source: Rummagene, which extracts columns of genes from supplementary tables. Genes are given as human symbols even where the study used another organism, and not in the table's order.

Column: 12915_2020_743_MOESM12_ESM.xlsx-Quail_Lung_1_LPvHP-chicken_ortholog
Caption: in quail, we examined pathway and GO term enrichment of DEGs (see Additional file **12**)  List of differentially expressed genes, FDR < 0.05 and fold change > 1.6 in infection study
Genes (2353): A2ML1 AADACL2 ABCA3 ABCB1 ABCB10 ABCB11 ABCB6 ABCC4 ABCC5 ABHD1 ABI3 ABI3BP ABLIM1 ACAP2 ACAP3 ACE ACER2 ACER3 ACKR1 ACKR3 ACKR4 ACOD1 ACP3 ACSF2 ACSS1 ACSS2 ACTA1 ACTA2 ACVR1B ACVRL1 ACYP1 ADA ADAM10 ADAM12 ADAM28 ADAM9 ADAMTS1 ADAMTS14 ADAMTS15 ADAMTS17 ADAMTS18 ADAMTS2 ADAMTS5 ADAMTS6 ADAMTS8 ADAMTS9 ADAR ADCY7 ADCY8 ADGB ADGRA1 ADGRA2 ADGRA3 ADGRF5 ADGRG1 ADGRL2 ADGRL3 ADGRL4 ADH1C ADISSP ADNP ADORA2A ADRA1D ADSL ADSS2 AFAP1L1 AFAP1L2 AFF2 AGAP1 AGBL2 AGPAT2 AGR2 AGT AGTR2 AHCY AHR AHSG AIDA AJAP1 AK2 AK4 AK9 AKAP10 AKAP11 AKAP12 AKR1B10 AKR1D1 AKT3 ALB ALDH1A1 ALDH1A3 ALDOB ALDOC ALG14 ALKBH5 ALOX5 ALOX5AP AMDHD1 AMFR AMIGO2 AMPH ANAPC1 ANG ANGPT1 ANGPT2 ANGPT4 ANGPTL1 ANGPTL2 ANK2 ANKFY1 ANKRD10 ANKRD13B ANKRD26 ANKRD44 ANKRD50 ANKS1A ANO10 ANTKMT ANTXR1 ANTXR2 ANTXRL ANXA1 ANXA2 ANXA6 AOAH AP1S2 AP1S3 APBB1IP APBB2 APCDD1 APCDD1L APELA APLNR APOA1 APOA4 APOA5 APOB APOBEC4 APOD APOF APOH APOLD1 APP APPL1 AQP3 AQP9 AR ARAP3 AREG ARHGAP15 ARHGAP18 ARHGAP21 ARHGAP22 ARHGAP24 ARHGAP26 ARHGAP28 ARHGAP29 ARHGAP35 ARHGAP36 ARHGAP39 ARHGAP40 ARHGAP42 ARHGAP45 ARHGEF10 ARHGEF12 ARHGEF16 ARHGEF26 ARHGEF7 ARHGEF9 ARK2C ARL15 ARL4C ARL5B ARMC3 ARNT2 ARPC1A ARPC1B ARPC4 ARRDC2 ARVCF ASAH2 ASAP1 ASAP2 ASAP3 ASB8 ASIC1 ASPM ASRGL1 ASS1 ASXL3 ATAD5 ATF7 ATG4C ATG9A ATIC ATM ATN1 ATP10B ATP13A4 ATP1A1 ATP1B3 ATP2B2 ATP5MC3 ATP5MJ ATP5PD ATP6V0B ATP6V0C ATP6V0D2 ATP6V1G3 ATP8B1 ATRNL1 AVPR1A AXIN2 AZIN2 B3GNT2 B3GNT7 B3GNT9 B4GALNT4 BAAT BAIAP2L1 BAMBI BARD1 BARX2 BATF3 BBOX1 BCAR3 BCAT1 BCL2A1 BCL2L10 BCL2L14 BCL2L15 BCORL1 BEND4 BEST1 BHLHA15 BHLHE40 BHLHE41 BHMT BICD1 BICD2 BIRC2 BLCAP BLMH BMAL2 BMP2 BMP5 BMP6 BMPR1A BMPR2 BMX BOK BOP1 BPI BPIFB4 BRCA1 BRCA2 BRD2 BRD7 BRI3BP BTBD3 BTBD6 BTBD7 BTBD8 BTF3 BTG2 BTN1A1 BUB1 BUB3 C1QA C1QB C1QC C1QTNF5 C1QTNF6 C1QTNF8 C1R C1S C2CD2 C3 C3AR1 C5 C5AR1 C6orf132 C7 C8G C9orf152 CA3 CA4 CA8 CACNA1C CACNA2D1 CACNB2 CACTIN CADM3 CALCOCO2 CALCRL CALD1 CAMK1D CAMK4 CAMKK1 CAMSAP2 CAMTA1 CAP2 CAPG CAPN1 CAPN13 CAPN15 CAPN6 CASC3 CASK CASKIN2 CASP1 CASP2 CASP6 CASZ1 CATIP CAV1 CAV2 CBY2 CCBE1 CCDC102A CCDC121 CCDC134 CCDC141 CCDC170 CCDC191 CCDC28A CCDC50 CCDC60 CCDC78 CCDC80 CCDC88A CCL20 CCM2L CCN4 CCNB2 CCND1 CCNI CCNJ CCNK CCNO CCNT1 CCR2 CCSER2 CCT3 CD14 CD1B CD200 CD24 CD274 CD2AP CD300A CD34 CD3D CD44 CD48 CD72 CD74 CD86 CD93 CD99L2 CDC42BPA CDC42EP1 CDC42EP3 CDC42SE1 CDC42SE2 CDC45 CDCP1 CDH1 CDH11 CDH13 CDH2 CDH3 CDH5 CDHR3 CDHR4 CDK14 CDK17 CDK2AP1 CDK5RAP2 CDK5RAP3 CDK6 CDKN1A CDO1 CDR2 CDR2L CDS1 CDYL CEBPB CEBPD CEMIP CEMIP2 CENPC CENPE CENPF CENPI CEP192 CEP295 CEP85L CERK CERKL CERS5 CFAP161 CFAP20 CFAP251 CFAP43 CFAP45 CFAP52 CFAP58 CFAP69 CFD CFI CFL2 CGGBP1 CHAC1 CHAF1A CHAMP1 CHCHD10 CHCHD2 CHD7 CHKA CHMP4C CHMP7 CHORDC1 CHST1 CHST13 CHST15 CHST3 CIDEA CIDEC CILK1 CIMAP3 CIMIP5 CIRBP CISH CKAP2 CKAP4 CKAP5 CKS2 CLASP2 CLCN7 CLDN1 CLDN10 CLDN12 CLDN3 CLDN5 CLEC3B CLGN CLIC4 CLIC6 CLIP2 CLMN CLMP CLSTN3 CLU CMBL CMTM6 CMTR1 CNDP1 CNKSR3 CNOT6 CNTN3 CNTN4 COBL COBLL1 COCH COL12A1 COL17A1 COL21A1 COL26A1 COL3A1 COL4A1 COL4A2 COL5A1 COL5A2 COL6A1 COL6A2 COLEC10 COLEC11 COLEC12 COMMD4 CORO2B COX17 COX19 COX5A COX7C CP CPA6 CPAMD8 CPB2 CPEB2 CPN2 CPXM2 CRABP1 CRACDL CRB1 CREB1 CREB3 CREB3L2 CREBL2 CRHR2 CRIM1 CRIP1 CRISPLD1 CRISPLD2 CRTAP CRYBG3 CSE1L CSF2RB CSF3R CSGALNACT1 CSPG4 CSRP2 CTBP2 CTDSP1 CTNNA2 CTNND1 CTSB CTSC CTSH CTSS CTSV CTTN CTTNBP2NL CUX1 CXADR CXCL12 CXCR1 CXCR4 CYB561 CYB561A3 CYB5R3 CYBA CYBB CYP11A1 CYP27A1 CYP2C8 CYP39A1 CYP3A7 CYP4V2 CYSTM1 CYTH3 CYTIP DAAM2 DAB2IP DACH1 DACH2 DACT1 DACT2 DAPK1 DAW1 DAZAP1 DAZAP2 DCAF6 DCBLD1 DCLK1 DCLK2 DCLRE1A DCSTAMP DCUN1D2 DDIT4 DDRGK1 DDX46 DENND2A DENND2D DENND5B DENND6A DEXI DGKB DGKH DHX58 DIAPH3 DIO1 DIO2 DISP1 DISP3 DIXDC1 DKK1 DKK2 DLC1 DLG2 DLG5 DLK1 DLL1 DLL4 DMBT1 DMC1 DMRT2 DMRT3 DNAAF11 DNAH10 DNAH3 DNAH5 DNAH9 DNAI2 DNAI3 DNAJB13 DNAJB2 DNAJC30 DNALI1 DNMT3A DOCK1 DOCK4 DOCK7 DOCK8 DOCK9 DOHH DOK4 DPH6 DPY19L1 DPY19L3 DPY19L4 DQX1 DRC3 DSCAM DSEL DSG2 DSN1 DST DTHD1 DUSP1 DUSP8 DYDC1 DYNC1LI2 DYSF EBF1 ECE1 ECM1 ECM2 ECSCR EDAR EDEM3 EDN2 EDNRA EDNRB EEA1 EEF1B2 EEF2 EFCAB5 EFCC1 EFEMP1 EFHC1 EFHD1 EFNB1 EFNB2 EGFL7 EGFLAM EHF EIF1 EIF3D EIF3E EIF3M EIF4B EIF4E3 EIF4G1 EIF5A2 ELAPOR1 ELF2 ELF3 ELK3 ELK4 ELMO1 ELMO3 ELN EMB EMCN EMILIN2 EML1 ENAH ENC1 ENG ENKUR ENOX1 ENPEP ENPP1 ENPP2 ENSA EOGT EPB41L1 EPB41L2 EPB41L4A EPCAM EPDR1 EPHA3 EPHB1 EPS15L1 ERBB2 ERBB3 ERBIN ERC1 ERCC5 ERG ERICH6 ESAM ESCO2 ESM1 ESPN ESRP2 ETAA1 ETNPPL ETS1 ETS2 ETV1 ETV4 ETV7 EVC EVC2 EVL EXOC1 EXOC2 EXOC3L4 EXOC5 EXOC6B EXOC7 EXOSC1 EXT2 EZH2 EZR F10 F13B F2 F5 FABP3 FABP7 FADD FADS1 FAH FAM107A FAM107B FAM110B FAM110C FAM124B FAM135A FAM149A FAM168A FAM171A1 FAM174A FAM174B FAM193A FAM193B FAM20C FAM3C FAM78A FANCC FAP FAR2 FARP2 FASTK FASTKD3 FAT1 FAT2 FAT4 FBLIM1 FBLN1 FBLN2 FBLN5 FBLN7 FBN1 FBN2 FBN3 FBP1 FBXL7 FBXW9 FER FERMT2 FETUB FGB FGD4 FGD5 FGD6 FGFBP1 FGFRL1 FGG FGL2 FHL2 FHL5 FHOD3 FILIP1L FJX1 FKBP5 FLI1 FLOT2 FLRT2 FLT4 FLVCR1 FMNL1 FN1 FNDC3B FNIP2 FNTB FOCAD FOS FOSL2 FOXA2 FOXF1 FOXG1 FOXJ1 FOXL1 FOXM1 FOXO3 FOXQ1 FRAS1 FREM1 FRK FRMD3 FRMPD2 FRY FSCN1 FSTL1 FSTL3 FTCD FTO FURIN FUT4 FUT8 FYB1 FYN FZD10 FZD4 FZD5 FZD6 FZD7 G0S2 GABARAP GABRP GAL3ST1 GALNT10 GALNT15 GALNT17 GALNT18 GALNT5 GALNT6 GAPDH GARNL3 GARRE1 GAS2L2 GATA3 GATAD2B GCNA GCNT1 GDF11 GDF7 GDPD1 GDPD5 GFRA1 GGT5 GIMAP1 GIMAP5 GIT2 GJA4 GJA5 GJB3 GJC2 GLDC GLI3 GLIPR2 GLMP GLRX GLUL GM2A GNA12 GNA13 GNAQ GNB5 GNE GNG10 GNMT GNPDA1 GOLIM4 GOT1 GPATCH2 GPC2 GPC4 GPM6B GPNMB GPR146 GPR155 GPR157 GPR171 GPR183 GPR39 GPR50 GPR63 GPR85 GPT2 GPX1 GPX4 GPX7 GRAP GRB10 GRB7 GRHL2 GRIN3A GRIN3B GRK4 GRK5 GSDMA GSDME GSE1 GSR GSTO1 GTF2H2 GUCY1A1 GUCY1A2 GUCY1B1 GUK1 GULP1 GXYLT1 GYPC H1-0 H6PD HAAO HAS2 HAUS6 HAVCR1 HAX1 HBE1 HCLS1 HDGF HDX HECTD2 HECW2 HEG1 HELZ2 HEXIM1 HHIP HHLA2 HIBADH HIC1 HIF1A HINT1 HINT2 HK2 HKDC1 HLA-DMA HLA-DRA HMCN1 HMG20A HMGB3 HMGCLL1 HMGCS2 HMGN1 HMGXB4 HMOX1 HMOX2 HOPX HOXA5 HOXB4 HOXB5 HOXB7 HOXB8 HPD HPS6 HPX HS3ST1 HSPA12A HSPB8 HTRA1 HTRA3 HUNK HYDIN HYPK ICE1 ICE2 ID1 ID4 IDH2 IDH3B IFFO2 IFI27L2 IFI30 IFI6 IFIH1 IFITM10 IGF1 IGFBP4 IGLL1 IGSF10 IKBKE IL13RA1 IL13RA2 IL17REL IL18BP IL1R2 IL20RA IL22RA2 IL33R IL34 IL36RN IL6R IL6ST ILDR1 ILDR2 IMPG2 INCENP INPP4A INPP4B INPP5A INPP5F INTS3 INTS4 INTS6 INTS6L IPCEF1 IQGAP1 IQSEC3 IRAG1 IRF2BP2 IRF5 IRF6 IRF7 IRF8 IRS4 IRX2 IRX3 IRX5 ISCU ISLR ISM1 ISYNA1 ITGA1 ITGA11 ITGA4 ITGA7 ITGA8 ITGB1 ITGB2 ITGB6 ITIH2 ITIH5 ITPKA ITPKB ITPR1 ITPR3 ITSN1 ITSN2 JADE2 JADE3 JAG1 JAK3 JAM2 JAM3 JARID2 JAZF1 JCAD JCHAIN JPH3 JTB KANK4 KCNC2 KCNE4 KCNG3 KCNJ15 KCNJ16 KCNJ5 KCNK1 KCNK17 KCNK4 KCNK5 KCNQ3 KCNQ5 KCNS3 KCTD12 KCTD15 KCTD18 KDF1 KDR KIAA1210 KIAA1217 KIAA1549 KIDINS220 KIF11 KIF13A KIF1B KIF23 KIF26A KIF3A KIF3C KIF5B KIT KITLG KLF12 KLF13 KLF15 KLF5 KLF7 KLF8 KLF9 KLHDC1 KLHDC8A KLHL10 KLHL14 KLHL3 KLHL36 KLHL6 KLHL7 KMO KNG1 KNL1 KRIT1 KRT19 KTN1 KXD1 KYNU L3MBTL4 LAMA4 LAMB1 LAMC1 LAMC2 LAMC3 LAMP1 LAMP3 LAMTOR4 LAPTM4B LAPTM5 LARGE1 LCAT LCN15 LCP1 LCP2 LDAH LDB2 LDB3 LDHA LDLRAD3 LDLRAD4 LECT2 LEF1 LEPROT LGALS1 LGALS3 LGALSL LHX6 LIFR LIMA1 LIMCH1 LIMS2 LIPA LIPG LIPI LITAF LLGL1 LMLN LMNB2 LMO1 LMTK1 LOXL1 LOXL3 LPP LRG1 LRGUK LRP1 LRP6 LRPAP1 LRRC1 LRRC25 LRRC32 LRRC3B LRRC8A LRRC8C LRRCC1 LRRIQ1 LSM11 LSMEM2 LUZP1 LUZP2 LY96 LYG2 LYPD6 MACROH2A2 MAEA MAFG MAGI1 MAL MAL2 MALT1 MAMDC2 MAML2 MAML3 MAN1C1 MANEA MAOA MAP1B MAP1LC3A MAP1S MAP3K3 MAP3K6 MAP3K7 MAP4K4 MAP7D3 MAP9 MAPK12 MAPK8 MAPK8IP3 MAPKAPK3 MAPKBP1 MAPRE1 MAPT MARCKSL1 MARCO MARK1 MARVELD1 MARVELD3 MASP2 MAST4 MAT1A MATK MATN4 MAVS MAX MB MBD3 MBOAT1 MBOAT2 MC1R MC5R MCC MCCC2 MCF2 MCF2L MCL1 MCM4 MCM6 MCRIP2 MECR MEF2C MEGF10 MEIS2 MELTF MEOX2 METAP1 METTL24 METTL25B MEX3B MFAP2 MFAP3 MFNG MGP MGST1 MIB1 MICU3 MID1 MID1IP1 MIDEAS MIF MIMS2 MINDY4 MISO1 MISP MKI67 MKNK2 MLKL MLLT1 MLLT3 MLX MMP11 MMP16 MMP2 MMP28 MMP9 MMRN2 MOB1B MOB2 MOCS1 MON2 MOV10 MPEG1 MPHOSPH9 MPI MPLKIP MPP2 MPP7 MPPED1 MPPED2 MPZL2 MPZL3 MRC2 MRM3 MRPL2 MRPL24 MRPL34 MRPL51 MRPL55 MRPL9 MRPS26 MRPS34 MS4A15 MSANTD4 MSC MSH3 MSL1 MSLN MSN MSRB3 MST1 MT3 MTA3 MTCH2 MTCL1 MTHFD2 MTHFS MTMR12 MTMR2 MTMR3 MTMR8 MTR MTUS1 MUC13 MUC16 MX1 MXD1 MXD4 MXRA5 MYB MYBPC1 MYC MYCT1 MYD88 MYH10 MYH11 MYH15 MYH9 MYL3 MYL9 MYLK MYO1B MYO1C MYO1E MYO1F MYO6 MYO9A NAA20 NAB1 NANP NAXD NBAS NCAM1 NCAPD2 NCAPD3 NCAPG NCAPG2 NCAPH NCBP2 NCF1 NCF4 NCK2 NCKAP1 NCKAP1L NCKAP5 NCOA3 NDC80 NDP NDUFA6 NDUFAB1 NDUFAF3 NDUFB6 NDUFB7 NDUFS2 NDUFS3 NDUFS8 NDUFV1 NECTIN3 NEDD1 NEDD9 NEK10 NEK3 NEMP2 NES NEURL1B NFASC NFAT5 NFIL3 NFKBIA NFKBIE NHERF1 NHLRC2 NHLRC4 NHSL2 NHSL3 NIBAN1 NICOL1 NID1 NID2 NIPA1 NISCH NKAIN4 NKD1 NKX2-6 NKX3-1 NLRC3 NME4 NMI NMRK2 NOB1 NOP14 NOP53 NOS1 NOX4 NPC2 NPLOC4 NPM3 NPNT NPR2 NPR3 NPTX2 NR2F1 NR3C1 NRARP NRBP2 NRDE2 NREP NRIP3 NRK NRP1 NRROS NSMF NT5C3A NT5C3B NT5E NTM NTN4 NUAK1 NUCKS1 NUDT1 NUDT4 NUMA1 NUP155 NUP62 NUP98 NUSAP1 OASL OAZ1 OAZ2 ODAD2 ODAD4 OGFR OGT OLFML2A OLFML2B OMA1 ONECUT3 ORAI1 OSBPL6 OSBPL8 OSBPL9 OTOA OTUD1 P2RX1 P2RX5 P2RY6 PABPC1 PACRG PAG1 PAH PALD1 PAMR1 PAPSS2 PARD3 PARD6G PARP12 PARVB PARVG PATL1 PATL2 PATZ1 PC PCBD1 PCDH12 PCDH18 PCDH19 PCDHAC2 PCGF3 PCNT PCP4 PCSK2 PDCD1LG2 PDE1A PDE1C PDE3A PDE3B PDE4C PDE5A PDE7B PDE9A PDGFB PDGFD PDGFRA PDGFRB PDK4 PDRG1 PDS5A PDS5B PDZD2 PDZD8 PDZRN3 PEAK1 PEBP1 PELI1 PFDN2 PFDN4 PGAP2 PGBD5 PGLS PGRMC1 PHACTR2 PHC2 PHEX PHGDH PHKB PHLDA1 PHLDB1 PHLDB2 PI16 PICALM PIGS PIGV PIH1D2 PIK3CD PIK3CG PIK3R5 PIM1 PIM3 PIN4 PINLYP PIP4P2 PITPNM3 PITRM1 PKIB PKM PKN3 PKP3 PLA1A PLA2R1 PLAC9 PLAU PLBD2 PLCB1 PLCD1 PLCG1 PLCG2 PLCXD2 PLEK PLEKHA1 PLEKHA2 PLEKHA5 PLEKHA8 PLEKHG1 PLEKHH2 PLEKHH3 PLEKHM1 PLEKHO2 PLG PLIN4 PLK2 PLOD1 PLXNB1 PLXNC1 PMAIP1 PMEPA1 PNRC1 PODXL POLA1 POLK POLR2I POM121 POMP POSTN POU2AF1 POU2AF3 PPDPF PPFIA2 PPFIBP1 PPIL6 PPIP5K2 PPM1F PPOX PPP1R16B PPP1R17 PPP1R1B PPP1R8 PPP1R9A PPP2R2A PPP2R2B PPP2R3A PPP2R5A PPP4R1 PPRC1 PRAM1 PRDM6 PRDX1 PRDX6 PRELID1 PREX2 PRICKLE1 PRIMA1 PRKAB2 PRKAR1B PRKAR2B PRKCB PRKCE PRKCQ PRKD3 PRKG1 PRMT5 PROC PRODH PROK1 PROKR2 PROS1 PROZ PRP4K PRR15 PRR5 PRRC2B PRRG1 PRSS23 PRTFDC1 PSMB5 PSPH PSTPIP2 PTBP3 PTCHD1 PTDSS2 PTEN PTGDS PTGER2 PTGER4 PTGR1 PTHLH PTK2 PTK2B PTP4A2 PTP4A3 PTPN12 PTPN14 PTPN23 PTPN6 PTPRB PTPRC PTPRD PTPRF PTPRG PTPRM PTPRN2 PTPRR PTPRS PTPRU PWWP2B PXDC1 PXDN PXYLP1 QRICH2 QSER1 QSOX1 QTMAN RAB11FIP5 RAB20 RAB22A RAB30 RAB31 RAB32 RAB33B RABEP1 RABL2B RAC2 RACK1 RAD23A RAI14 RALB RALGAPA1 RAP1GAP2 RAPGEF2 RAPGEF3 RAPGEF5 RAPH1 RARB RASAL2 RASD1 RASD2 RASEF RASGRF2 RASGRP1 RASGRP3 RASL11B RASSF2 RASSF3 RASSF5 RASSF6 RASSF8 RASSF9 RB1 RBBP6 RBM11 RBM24 RBM34 RBM41 RBM47 RBMS3 RBMX RBP5 RCBTB2 RCN1 RCSD1 RCVRN RDH16 RECK REEP1 REEP6 RELL1 REPS2 RERE RERGL RETSAT RFESD RFFL RFLNB RFTN1 RFTN2 RFX2 RFX5 RGL1 RGN RGS12 RGS18 RGS22 RGS4 RGS5 RGS9 RHBDF1 RHBDF2 RHOBTB1 RHOF RHOJ RHPN2 RIDA RILPL1 RIMKLB RIMS1 RIN2 RMI2 RND2 RNF138 RNF144A RNF150 RNF152 RNF19A RNF19B RNF2 RNF44 RNGTT RO60 ROBO4 ROCK2 ROPN1L ROR2 ROS1 RP9 RPH3AL RPL10L RPL11 RPL12 RPL13 RPL15 RPL18A RPL22 RPL22L1 RPL23 RPL23A RPL24 RPL27 RPL27A RPL28 RPL31 RPL32 RPL34 RPL36 RPL37 RPL37A RPL38 RPL4 RPLP0 RPLP1 RPLP2 RPP14 RPRD2 RPS10 RPS12 RPS14 RPS15A RPS17 RPS20 RPS21 RPS23 RPS26 RPS27A RPS28 RPS29 RPS3 RPS4X RPS6KL1 RPS7 RPSA RSPH1 RSPH9 RSPO2 RSU1 RTN3 RTN4R RTN4RL1 RTN4RL2 RUBCN RUNDC3A RUNX1T1 RUSC1 S100A10 S100A11 S100A4 S100A6 S100A9 S1PR1 SACK1B SACS SAMD11 SAMSN1 SAP18 SARAF SASH1 SASH3 SBF2 SCAMP4 SCARA3 SCARB2 SCARF1 SCD SCD5 SCEL SCG3 SCIN SDC1 SDC2 SDC3 SDC4 SDHC SDK1 SDK2 SEC14L5 SEC61B SEC61G SELENOH SELENOO SELENOW SELP SELPLG SEMA3B SEMA3G SEMA6D SENP6 SERF2 SERP1 SERPINA9 SERPINB10 SERPINB5 SERPINC1 SERPINF2 SERPING1 SERPINH1 SERPINI1 SERTM1 SESN3 SESTD1 SETD3 SFMBT1 SFMBT2 SGCB SGCD SGCE SGCG SH2B3 SH2D3C SH3BGRL SH3BP1 SH3BP2 SH3BP4 SH3GL1 SH3PXD2A SH3TC1 SHC4 SHE SHPRH SIAH2 SIDT1 SIK3 SIPA1L1 SIPA1L2 SIX2 SKI SLC11A2 SLC12A7 SLC16A12 SLC16A2 SLC16A3 SLC16A9 SLC18A2 SLC1A4 SLC20A1 SLC22A31 SLC22A4 SLC25A21 SLC25A29 SLC25A38 SLC25A39 SLC25A4 SLC25A5 SLC26A8 SLC29A1 SLC2A3 SLC2A6 SLC30A10 SLC35A4 SLC35D4 SLC35G2 SLC37A4 SLC38A4 SLC39A8 SLC44A1 SLC44A5 SLC46A2 SLC4A1 SLC4A11 SLC4A2 SLC4A4 SLC51A SLC5A8 SLC5A9 SLC66A1 SLC66A3 SLC7A1 SLC9A1 SLCO3A1 SLCO4C1 SLCO5A1 SLIT1 SLIT2 SLIT3 SLITRK6 SLK SLTM SLX4 SMAD1 SMAD6 SMAD9 SMARCD3 SMARCE1 SMC2 SMC3 SMIM14 SMIM20 SMOX SMPD1 SMS SMURF2 SMYD5 SNAI1 SNAI2 SNCAIP SNED1 SNRK SNRNP200 SNRPC SNTN SNX25 SOCS1 SOCS3 SORBS1 SORCS2 SORL1 SOWAHA SOX13 SOX18 SOX2 SOX4 SP2 SPAG16 SPAG6 SPARC SPATA22 SPATA6 SPDEF SPDL1 SPECC1L SPEF2 SPHK1 SPI1 SPINK2 SPINK5 SPON2 SPP2 SPPL2B SPRED2 SPRY3 SPRY4 SPTB SPTBN1 SPTLC2 SQSTM1 SRD5A3 SREBF1 SREBF2 SRGAP1 SRGN SRXN1 SSH1 SSH2 SSPN SSR2 SSRP1 SSTR1 ST3GAL1 ST3GAL5 ST3GAL6 ST6GAL1 ST6GAL2 ST8SIA1 ST8SIA2 STAC STAG3 STARD5 STARD9 STAT1 STAT2 STAT5B STEAP3 STEAP4 STIM1 STING1 STK3 STK35 STK38L STMND1 STMP1 STOM STON1 STON2 STOX2 STRA6 STS STXBP1 SULF2 SUSD1 SUZ12 SVEP1 SVOPL SYBU SYK SYNE1 SYNGR2 SYNPO2 SYNRG SYPL2 SYT11 SYT9 SYTL3 SYTL4 TAF1 TAF9 TAGAP TAL1 TANC1 TANGO6 TAP1 TAP2 TAPBP TASOR TBC1D1 TBC1D12 TBC1D2 TBC1D22B TBC1D31 TBC1D8 TBCB TBCK TBX1 TBX2 TBX3 TBX4 TBXAS1 TCF20 TCF24 TCF3 TCF7 TCIRG1 TCP11L1 TDRP TEAD1 TEAD4 TEC TEK TEKT1 TEKT4 TENT5A TET2 TF TFPI TFRC TGFB2 TGFB3 TGFBR2 TGFBR3 TGM2 TGM3 TGM4 THBS1 THBS2 THRB THSD1 THUMPD2 THY1 TIFA TIGAR TIMD4 TIMM10 TIMM13 TJP1 TKFC TLCD1 TLN1 TLNRD1 TM2D2 TMBIM1 TMBIM6 TMEM100 TMEM108 TMEM115 TMEM123 TMEM127 TMEM132C TMEM168 TMEM179 TMEM200A TMEM200B TMEM201 TMEM204 TMEM208 TMEM233 TMEM238 TMEM243 TMEM256 TMEM26 TMEM263 TMEM35B TMEM37 TMEM45A TMEM47 TMLHE TMOD3 TMOD4 TMPRSS4 TMPRSS6 TMTC3 TMUB1 TMX3 TNC TNFAIP1 TNFAIP3 TNFRSF10B TNFRSF18 TNFRSF19 TNFRSF6B TNIP3 TNNC1 TNNI3K TNNT3 TNRC6A TNS4 TOM1L1 TOMM5 TOMM6 TOP2A TOP2B TOR2A TOX TP53BP1 TP53BP2 TP53I11 TP53I3 TPCN1 TPCN2 TPP1 TPP2 TPPP3 TPT1 TPTE2 TRABD2B TRAF2 TRAFD1 TRAK2 TRAM2 TRAPPC8 TREM2 TRHDE TRIB2 TRIL TRIM41 TRIQK TRPA1 TRPC1 TRPC6 TRPM5 TRPS1 TRRAP TSC22D3 TSFM TSGA10 TSHZ1 TSHZ3 TSLIG3B TSPAN1 TSPAN14 TSPAN18 TSPAN32 TSPAN4 TSPAN6 TSPAN9 TTC28 TTC36 TTK TTYH3 TUBGCP6 TXN2 TXNIP TXNRD3 TYRO3 UACA UBA52 UBASH3B UBE2D2 UBE2L6 UBE2S UBE3D UBL4A UBTD2 UBXN10 UBXN11 UGGT2 UGT1A1 UGT8 UHMK1 UHRF1 ULK2 UNC13C UNC13D UPB1 UPP2 UQCR11 UQCRB UROD USHBP1 USP1 USP12 USP18 USP43 USP46 USP53 USP54 UTRN UXS1 VASH1 VASH2 VAT1 VAT1L VAV3 VCAM1 VCAN VGLL3 VGLL4 VILL VIM VIPR2 VPS25 VPS36 VPS37B VPS51 VSIG4 VSTM4 VTN VWA3A VWA8 WASHC3 WASHC4 WDR47 WDR86 WDR91 WFDC1 WFS1 WHR1 WIF1 WIPF2 WNK4 WNT5A WSCD1 WSCD2 WWC2 WWC3 WWP1 XDH XK YBX3 YEATS2 YIPF1 YWHAH ZBBX ZBTB1 ZBTB10 ZBTB16 ZBTB18 ZBTB37 ZBTB42 ZBTB47 ZC2HC1A ZC2HC1C ZC3H12A ZC3H12B ZC3H12D ZC3HAV1 ZC4H2 ZCCHC24 ZCCHC8 ZDHHC2 ZDHHC5 ZDHHC8 ZEB2 ZFP36L1 ZFPM1 ZFPM2 ZFYVE16 ZFYVE9 ZHX1 ZHX2 ZMYND11 ZNF236 ZNF366 ZNF423 ZNF516 ZNF518B ZNF521 ZNF532 ZNF593 ZNF618 ZNF628 ZNF827 ZP1 ZP3 ZSWIM6 ZYX

Column: 12915_2020_743_MOESM12_ESM.xlsx-Quail_Lung_1_LPvHP-duck_ortholog
Caption: in quail, we examined pathway and GO term enrichment of DEGs (see Additional file **12**)  List of differentially expressed genes, FDR < 0.05 and fold change > 1.6 in infection study
Genes (1969): A2M A2ML1 AADAC ABCA3 ABCB10 ABCB11 ABCB6 ABCC4 ABCC5 ABI3 ABLIM1 ACAP2 ACAP3 ACE ACER2 ACER3 ACKR3 ACKR4 ACOD1 ACP3 ACSF2 ACSS1 ACSS2 ACTA1 ACTA2 ACVR1 ACVR1B ACYP1 ADA ADAM10 ADAM12 ADAM9 ADAMTS1 ADAMTS10 ADAMTS15 ADAMTS17 ADAMTS18 ADAMTS5 ADAMTS8 ADAR ADCY7 ADCY8 ADGB ADGRA1 ADGRA2 ADGRA3 ADGRF5 ADGRG1 ADGRL2 ADGRL3 ADGRL4 ADNP ADORA2A ADRA1D ADSL ADSS2 AFAP1L1 AFAP1L2 AFF2 AGPAT2 AGR2 AGT AGTR2 AHCY AHR AHSG AIDA AIF1L AJAP1 AK2 AK9 AKAP10 AKAP11 AKAP12 AKR1D1 AKT3 ALB ALDH1A3 ALDOB ALDOC ALKBH5 ALOX5 ALOX5AP AMDHD1 AMFR AMIGO2 AMPH ANAPC1 ANGPT1 ANGPT2 ANGPTL1 ANGPTL2 ANK2 ANKFY1 ANKRD10 ANKRD44 ANKRD50 ANKS1A ANO10 ANTKMT ANTXR1 ANTXR2 ANTXRL ANXA1 ANXA2 ANXA6 AOAH AP1S3 APBB1IP APBB2 APC APCDD1 APCDD1L APELA APOA4 APOB APOH APOLD1 APP APPL1 AQP3 AQP9 AR ARAP3 AREG ARHGAP15 ARHGAP18 ARHGAP21 ARHGAP22 ARHGAP24 ARHGAP28 ARHGAP29 ARHGAP35 ARHGAP36 ARHGAP40 ARHGAP42 ARHGAP45 ARHGEF10 ARHGEF12 ARHGEF16 ARHGEF26 ARHGEF9 ARL15 ARL4C ARL5B ARMC3 ARNT2 ARPC4 ARRDC2 ARVCF ASAH2 ASAP1 ASAP2 ASB8 ASPM ASRGL1 ASS1 ASXL3 ATAD5 ATF7 ATG4C ATG9A ATIC ATM ATN1 ATP10B ATP13A4 ATP1B3 ATP2B2 ATP5MC3 ATP5PD ATP6V0B ATP6V0C ATP6V0D2 ATP6V1G3 ATRNL1 AXIN2 AZIN2 B3GNT2 B3GNT7 B3GNT9 B4GALNT4 BAIAP2L1 BAMBI BARD1 BARX2 BATF3 BBOX1 BCAR3 BCAT1 BCL2A1 BCL2L14 BCL2L15 BCORL1 BEND4 BGLAP BHLHE40 BICD1 BICD2 BIRC2 BLCAP BLMH BMAL2 BMP2 BMP5 BMP6 BMPR1A BMPR2 BMX BOK BRCA1 BRCA2 BRD2 BRD4 BRD7 BRI3 BRI3BP BTBD3 BTBD6 BTBD7 BTBD8 BTG2 BUB1 BUB3 C1QA C1QB C1QC C1QTNF5 C1QTNF6 C1R C1S C2CD2 C3 C3AR1 C5 C7 C8G CA4 CA8 CACNA1C CACNA2D1 CACNB2 CACTIN CADM3 CALCOCO2 CALCRL CALD1 CAMK1D CAMK4 CAMSAP2 CAP2 CAPN1 CAPN13 CAPN15 CAPN6 CASC3 CASK CASKIN2 CASP1 CASP2 CASP6 CASZ1 CAV1 CAV2 CBY2 CC2D2A CCBE1 CCDC102A CCDC134 CCDC141 CCDC166 CCDC170 CCDC191 CCDC28A CCDC33 CCDC50 CCDC60 CCDC78 CCDC80 CCDC88A CCL20 CCN4 CCNB2 CCND1 CCNI CCNJ CCNK CCSER2 CCT3 CD274 CD2AP CD34 CD44 CD74 CD99L2 CDC42BPA CDC42EP3 CDC42SE1 CDC42SE2 CDC45 CDCP1 CDH11 CDH13 CDH2 CDH5 CDHR3 CDK14 CDK17 CDK2AP1 CDK5RAP2 CDK6 CDKN1A CDO1 CDR2 CDR2L CDS1 CDYL CEMIP CEMIP2 CENPC CENPF CENPI CEP112 CEP192 CEP295 CEP85L CERK CERKL CERS5 CFAP20 CFAP210 CFAP251 CFAP43 CFAP52 CFAP58 CFAP69 CFAP74 CFI CFL2 CGGBP1 CHAC1 CHAF1A CHAMP1 CHD7 CHKA CHMP4C CHMP7 CHORDC1 CHST1 CHST13 CHST15 CIDEA CIDEC CILK1 CIMAP3 CIRBP CISH CKAP2 CKAP4 CKAP5 CKS2 CLASP2 CLDN1 CLDN10 CLDN12 CLDN3 CLDN5 CLEC3B CLGN CLIC3 CLIC4 CLIC6 CLIP2 CLMN CLMP CLSTN3 CLU CMTR1 CNKSR3 CNN3 CNOT6 CNTN3 CNTN4 COBL COBLL1 COCH COL12A1 COL17A1 COL21A1 COL26A1 COL3A1 COL4A1 COL4A2 COL5A1 COL5A2 COL6A1 COL6A2 COLEC10 COLEC11 COLEC12 CORO2B CP CPA6 CPAMD8 CPB2 CPEB2 CPXM2 CRABP1 CRACDL CRB1 CREB1 CREB3L2 CREBL2 CRHR2 CRIM1 CRISPLD1 CRISPLD2 CRTAP CRYBG3 CSE1L CSF3R CSGALNACT1 CSRP2 CTBP2 CTNND1 CTSB CTSC CTSD CTSH CTSL CTSS CTTN CTTNBP2NL CUX1 CXADR CXCL12 CXCL8 CXCR4 CYSTM1 CYTH3 CYTIP DAAM2 DAB2IP DACH1 DACH2 DACT1 DACT2 DAPK1 DAW1 DAZAP1 DCAF6 DCBLD1 DCLK1 DCLK2 DCLRE1A DCSTAMP DCUN1D2 DDIT4 DDRGK1 DDX46 DENND2A DENND2D DENND5B DENND6A DEXI DGKB DGKH DHX58 DIAPH3 DIO1 DIO2 DISP1 DISP3 DKK1 DKK2 DLC1 DLG2 DLG5 DLK1 DLL1 DLL4 DMC1 DMRT2 DMRT3 DNAAF11 DNAH10 DNAH3 DNAH5 DNAH9 DNAI2 DNAI3 DNALI1 DOCK1 DOCK4 DOCK7 DOCK8 DOCK9 DOK4 DPH6 DPY19L1 DPY19L3 DPY19L4 DRC2 DRC3 DSCAM DSEL DSN1 DST DTHD1 DUSP1 DUSP8 DYNC1LI2 DYSF ECE1 ECM2 ECSCR EDAR EDEM3 EDN2 EDNRA EDNRB EEA1 EEF1B2 EEF2 EFCAB5 EFCC1 EFEMP1 EFHC1 EFHD1 EFNB1 EFNB2 EGFL7 EGFLAM EHF EIF3D EIF3E EIF3F EIF3M EIF4E3 EIF4G1 EIF5A2 ELF2 ELK3 ELK4 ELMO3 ELN EMB EMCN EMILIN2 EML1 ENAH ENC1 ENG ENKUR ENOX1 ENPEP ENPP1 ENPP2 ENSA EOGT EPB41L1 EPB41L2 EPB41L4A EPCAM EPDR1 EPHA3 EPHB1 EPS15L1 ERBIN ERC1 ERCC5 ERG ERICH3 ERICH6 ESAM ESCO2 ESM1 ESRP2 ESYT2 ETAA1 ETNPPL ETS1 ETS2 ETV1 ETV4 EVC EVC2 EVL EXOC1 EXOC2 EXOC3L4 EXOC5 EXOC7 EXT2 EZH2 EZR F10 F13B F2 F5 FABP7 FADD FADS1 FAH FAM107A FAM110B FAM110C FAM124B FAM135A FAM149A FAM168A FAM171A1 FAM174B FAM193A FAM193B FAM20C FAM3C FAM78A FANCC FAP FAR2 FARP2 FASTKD3 FAT1 FAT2 FAT4 FBLIM1 FBLN1 FBLN2 FBLN5 FBLN7 FBN1 FBN3 FBP1 FBXL7 FER FERMT2 FETUB FGB FGD4 FGD5 FGD6 FGFBP1 FGFRL1 FGG FGL2 FHAD1 FHL2 FHL5 FHOD3 FILIP1L FKBP5 FLI1 FLOT2 FLRT2 FLVCR1 FN1 FNDC3B FNIP2 FOCAD FOS FOSL2 FOXA2 FOXF1 FOXJ1 FOXL1 FOXM1 FOXO3 FOXP4 FOXQ1 FRAS1 FREM1 FRK FRMD3 FRMD4A FRMPD2 FRY FSCN1 FSTL1 FSTL3 FTO FUT4 FUT8 FYB1 FYN FZD10 FZD4 FZD5 FZD6 FZD7 G0S2 GABRP GADD45B GAL3ST1 GALNT10 GALNT15 GALNT18 GALNT5 GAPDH GARNL3 GARRE1 GAS2L2 GATA3 GATAD2B GCAT GCNA GCNT1 GDPD1 GDPD5 GFRA1 GGT5 GHR GIT2 GJA4 GJB3 GJC2 GLDC GLI3 GLIPR2 GLMP GLUL GM2A GNA12 GNA13 GNB5 GNE GNPDA1 GOLIM4 GOT1 GP1BA GPATCH2 GPC4 GPM6B GPNMB GPR146 GPR155 GPR157 GPR171 GPR39 GPR50 GPR63 GPR85 GPT2 GPX4 GPX7 GRAP GRB10 GRHL2 GRIN3A GRIN3B GRK4 GRK5 GSDMA GSDME GSR GSTO1 GUCY1A1 GUCY1A2 GUCY1B1 GUK1 GULP1 GXYLT1 GYPC H6PD HAAO HAS2 HAUS6 HAVCR2 HDX HECTD2 HECW2 HEG1 HELZ2 HHIP HIBADH HIC1 HIF1A HINT1 HKDC1 HMCN1 HMG20A HMGCLL1 HMGN1 HMGXB4 HMOX1 HMOX2 HOPX HOXA5 HOXB4 HOXB5 HOXB7 HOXB8 HPD HPS6 HPX HS3ST1 HSD11B2 HSPA12A HTRA1 HTRA3 HUNK HYDIN ICE1 ICE2 IFFO2 IFI30 IFIH1 IFITM10 IGF1 IGFBP4 IGSF10 IKBKE IL11RA IL13RA1 IL13RA2 IL17REL IL1R2 IL20RA IL22RA2 IL33R IL6ST ILDR1 ILDR2 INCENP INPP4B INPP5A INPP5F INTS3 INTS4 INTS6 IPCEF1 IQGAP1 IQSEC3 IRAG1 IRF6 IRF7 IRF8 IRS4 IRX3 ISCU ISLR ISM1 ITGA1 ITGA11 ITGA4 ITGA8 ITGB1 ITGB2 ITGB3 ITGB6 ITIH2 ITPKA ITPKB ITPR1 ITPR3 ITSN1 ITSN2 JADE2 JADE3 JAG1 JAM2 JAM3 JARID2 JCAD JCHAIN JPH3 KANK4 KCNC2 KCNE4 KCNG3 KCNJ15 KCNJ16 KCNJ5 KCNK1 KCNK17 KCNK5 KCNMB2 KCNQ3 KCNQ5 KCNS3 KCTD15 KDF1 KDR KIAA1210 KIAA1217 KIAA1549 KIDINS220 KIF11 KIF13A KIF1B KIF23 KIF26A KIF3A KIF5B KIT KITLG KLF12 KLF13 KLF15 KLF5 KLF7 KLHDC1 KLHDC8A KLHL10 KLHL14 KLHL3 KLHL36 KLHL6 KLHL7 KMO KNG1 KNL1 KRIT1 KTN1 KXD1 KYNU LAMA4 LAMB1 LAMC1 LAMC2 LAMP1 LAMP3 LAPTM4B LAPTM5 LARGE1 LCAT LCP1 LCP2 LDAH LDB2 LDB3 LDLRAD3 LDLRAD4 LEF1 LEPROT LGALS1 LGALS3 LGALSL LHX6 LIFR LIMA1 LIMCH1 LIMS2 LIPA LIPG LIPI LMLN LMNA LMNB2 LMO1 LMTK1 LOXL1 LOXL3 LPP LRGUK LRP1 LRP6 LRPAP1 LRRC1 LRRC32 LRRC3B LRRC8A LRRC8C LRRCC1 LRRIQ1 LSM11 LUZP1 LUZP2 LY6D LY96 LYPD6 MAEA MAFG MAGI1 MAL MAL2 MALT1 MAMDC2 MAML2 MAML3 MAN1C1 MANEA MAP1B MAP3K3 MAP3K7 MAP3K9 MAP4K4 MAP7D3 MAPK12 MAPK8 MAPK8IP3 MAPKAPK3 MAPKBP1 MAPRE1 MARCKSL1 MARCO MARK1 MARVELD1 MASP2 MAST4 MAT1A MATK MATN4 MAVS MB MBOAT1 MBOAT2 MC1R MC5R MCC MCF2 MCF2L MCL1 MCM4 MCM6 MECR MEGF10 MEIS2 MELTF MEOX2 METAP1 METTL24 MEX3C MFAP2 MFAP3 MFNG MGAT4D MGP MGST1 MIB1 MICU3 MID1 MIDEAS MIF MIMS2 MINDY4 MISP MLKL MLLT1 MLLT3 MLX MMP11 MMP16 MMP28 MMP9 MMRN2 MOB1B MOB2 MOCS1 MON2 MOV10 MPEG1 MPHOSPH9 MPI MPP7 MPPED1 MPPED2 MPZL2 MPZL3 MRC2 MRM3 MROH1 MRPL2 MRPL34 MRPL55 MRPS26 MRPS34 MSANTD4 MSH3 MSL1 MSLN MSN MSRB3 MTCH2 MTCL1 MTHFD2 MTMR12 MTMR2 MTMR3 MTMR8 MTR MTUS1 MUC13 MUC16 MUSTN1 MXD1 MXD4 MXRA5 MYB MYBPC1 MYC MYCT1 MYD88 MYH10 MYH11 MYH9 MYL3 MYLK MYO10 MYO1B MYO1C MYO1E MYO1F MYO6 MYO9A NAA20 NAB1 NANP NAXD NBAS NCAM1 NCAPD2 NCAPD3 NCAPG NCAPG2 NCAPH NCBP2 NCF1 NCF4 NCK2 NCKAP1 NCKAP5 NCOA3 NDC80 NDP NDUFA6 NDUFB6 NDUFS2 NDUFS3 NDUFV1 NECTIN3 NEDD1 NEDD9 NEK3 NEMP2 NEURL1B NFASC NFAT5 NFIL3 NFKBIA NFKBIE NHERF1 NHLRC2 NHLRC4 NHSL2 NIBAN1 NID1 NID2 NIPA1 NISCH NKAIN4 NKD1 NLRC3 NMI NOB1 NOP14 NOS1 NOX4 NPC2 NPLOC4 NPM3 NPNT NPR3 NPTX2 NR3C1 NRARP NRBP2 NRDE2 NRIP3 NRK NRP1 NRROS NSMF NT5C3A NT5C3B NT5E NTN4 NUAK1 NUCKS1 NUDT4 NUGGC NUP155 NUP62CL NUP98 NUSAP1 OAZ1 OAZ2 ODAD2 ODAD4 OGFR OGT OLFML2A OLFML2B OMA1 ORAI1 OSBPL6 OSBPL9 OTOA OTUD1 P2RX1 P2RX5 P2RY6 PACRG PAG1 PAH PALD1 PAMR1 PAPSS2 PARD3 PARD6G PARVB PARVG PATL1 PATL2 PATZ1 PCBD1 PCDH12 PCDH18 PCDH19 PCGF3 PCNT PCP4 PCSK2 PDCD1LG2 PDE1A PDE1C PDE3A PDE3B PDE5A PDE7B PDE9A PDGFB PDGFD PDGFRA PDGFRB PDK4 PDRG1 PDS5A PDS5B PDZD8 PDZRN3 PEAK1 PEBP1 PFDN4 PGAP2 PGBD5 PGLS PHACTR2 PHEX PHKB PHLDB1 PHLDB2 PI16 PICALM PIGS PIGV PIH1D2 PIK3CD PIK3CG PIK3R5 PIM3 PIN4 PIP4P2 PITPNM3 PITRM1 PKDCC PKIB PKM PKN3 PKP3 PLA1A PLA2R1 PLAC8 PLAC9 PLAU PLBD2 PLCB1 PLCD1 PLCG1 PLCG2 PLCXD2 PLEK PLEKHA1 PLEKHA2 PLEKHA5 PLEKHA8 PLEKHG1 PLEKHH2 PLEKHM1 PLEKHM3 PLEKHO2 PLK2 PLOD1 PLXNB1 PLXNC1 PMAIP1 PMEPA1 PNRC1 PODXL POLA1 POLK POM121 POMP POSTN POU2AF1 POU2AF3 PPDPF PPFIA2 PPFIBP1 PPIL6 PPIP5K2 PPM1F PPP1R16B PPP1R17 PPP1R8 PPP1R9A PPP2R2A PPP2R2B PPP2R3A PPP2R5A PPP4R1 PPRC1 PRDM6 PRDX1 PRDX6 PREX2 PRICKLE1 PRIMA1 PRKAB2 PRKAR1B PRKAR2B PRKCB PRKCE PRKCQ PRKD3 PRKG1 PROC PROK1 PROKR2 PROS1 PROZ PRP4K PRR5 PRRC2B PRRG1 PRSS23 PRTFDC1 PSMD9 PSPH PSTPIP2 PTBP3 PTCHD1 PTDSS2 PTEN PTGDR PTGER2 PTGER4 PTGR1 PTHLH PTK2 PTP4A2 PTP4A3 PTPN12 PTPN14 PTPN23 PTPN6 PTPRB PTPRC PTPRG PTPRM PTPRR PTPRS PTPRU PWWP2B PXDC1 PXDN PXYLP1 QSER1 QSOX1 QTMAN RAB11FIP5 RAB20 RAB22A RAB30 RAB31 RAB32 RAB33B RABEP1 RABL2B RAC2 RAI14 RALB RALGAPA1 RAP1GAP2 RAPGEF2 RAPGEF3 RAPGEF5 RAPH1 RARB RASAL2 RASD1 RASD2 RASEF RASGRF2 RASGRP3 RASL11B RASSF2 RASSF3 RASSF5 RASSF6 RASSF8 RASSF9 RB1 RBBP6 RBM11 RBM24 RBM34 RBM41 RBM47 RBMS3 RBMX RBP4 RBP5 RCBTB2 RCN1 RCSD1 RECK REEP1 REEP6 RELL1 REPS2 RERE RERGL RETREG1 RETSAT RFESD RFFL RFLNB RFT1 RFTN1 RFTN2 RFX2 RFX5 RGL1 RGS12 RGS22 RGS4 RGS5 RGS9 RHBDF1 RHOBTB1 RHOF RHOG RHOJ RHPN2 RIDA RILPL1 RIMKLB RIMS1 RIN2 RNASEH1 RND2 RNF138 RNF144A RNF150 RNF152 RNF19A RNF19B RNF2 RNGTT RO60 ROBO4 ROCK2 ROPN1L ROR2 ROS1 RP9 RPH3AL RPL11 RPL12 RPL13 RPL15 RPL18A RPL22 RPL22L1 RPL23 RPL23A RPL24 RPL27 RPL27A RPL31 RPL32 RPL34 RPL36 RPL37 RPL37A RPL38 RPL4 RPLP2 RPP14 RPRD2 RPS12 RPS14 RPS15A RPS17 RPS20 RPS23 RPS27A RPS28 RPS29 RPS3 RPS4X RPS6KL1 RPS7 RPSA RSPH1 RSPH9 RSPO2 RSU1 RTN4R RTN4RL1 RUBCN RUNX1T1 RUSC1 S100A10 S100A11 S1PR1 SACK1B SACS SAMD11 SAMSN1 SAP18 SARAF SASH1 SASH3 SBF2 SCAMP4 SCARA3 SCARB2 SCARF1 SCD SCD5 SCEL SCG3 SCIN SDC1 SDC2 SDC3 SDC4 SDHC SDK1 SEC14L5 SEC61G SELP SEMA6D SENP6 SERINC5 SERPINB5 SERPINC1 SERPINF2 SERPINH1 SERPINI1 SERTM1 SESN3 SESTD1 SETD3 SFMBT1 SFMBT2 SGCB SGCE SGCG SH2B3 SH2D3C SH3BP1 SH3BP2 SH3BP4 SH3GL1 SH3PXD2A SH3TC1 SHC4 SHPRH SIAH2 SIDT1 SIK3 SIPA1L1 SIPA1L2 SIRPA SKI SLC11A2 SLC16A12 SLC16A2 SLC16A3 SLC16A9 SLC18A2 SLC1A4 SLC20A1 SLC25A21 SLC25A29 SLC25A38 SLC25A4 SLC25A5 SLC26A8 SLC29A1 SLC2A3 SLC30A10 SLC35A4 SLC35D4 SLC35G3 SLC37A4 SLC38A4 SLC39A8 SLC43A3 SLC44A1 SLC44A5 SLC46A2 SLC4A11 SLC4A4 SLC5A8 SLC5A9 SLC66A1 SLC66A3 SLC7A1 SLC9A1 SLCO3A1 SLCO4C1 SLCO5A1 SLIT1 SLIT2 SLIT3 SLITRK6 SLK SLTM SLX4 SMAD1 SMAD9 SMARCE1 SMC2 SMC3 SMIM14 SMIM20 SMOX SMS SMURF2 SMYD5 SNAI1 SNAI2 SNCAIP SNED1 SNRK SNRNP200 SNRPC SNTN SNX25 SOCS1 SOCS3 SORBS1 SORCS2 SORL1 SOWAHA SOX13 SOX2 SOX4 SOX7 SPAG16 SPAG6 SPARC SPATA22 SPATA6 SPDEF SPDL1 SPECC1L SPEF2 SPHK1 SPI1 SPON2 SPP2 SPPL2B SPRED2 SPRY3 SPRY4 SPTBN1 SPTLC2 SQSTM1 SRD5A3 SREBF2 SSH1 SSH2 SSPN SSR2 SSRP1 SSTR1 ST3GAL1 ST3GAL5 ST3GAL6 ST6GAL1 ST6GAL2 ST8SIA1 ST8SIA2 STAC STARD5 STARD9 STEAP3 STEAP4 STING1 STK3 STK38L STMND1 STOM STON1 STON2 STOX2 STRA6 STS SULF2 SUSD1 SUZ12 SVEP1 SVOPL SYBU SYK SYNE1 SYNGR2 SYNPO2 SYNRG SYPL2 SYT11 SYT9 SYTL3 SYTL4 TAF1 TAGAP TAL1 TANC1 TANGO6 TAP1 TAP2 TASOR TBC1D12 TBC1D2 TBC1D31 TBC1D8 TBCK TBX1 TBX4 TBXAS1 TCF20 TCF24 TCF7 TCP11L1 TDRP TEAD1 TEAD4 TEC TEK TEKT1 TEKT4 TENM4 TET2 TF TFPI TFRC TGFB3 TGFBR2 TGFBR3 TGM2 TGM4 THBS1 THBS2 THNSL1 THRB THSD1 THUMPD2 THY1 TIFA TIGAR TIMM10 TJP1 TLCD1 TLNRD1 TMEM100 TMEM108 TMEM123 TMEM127 TMEM132C TMEM168 TMEM179 TMEM200A TMEM200C TMEM201 TMEM204 TMEM208 TMEM233 TMEM243 TMEM25 TMEM26 TMEM263 TMEM37 TMEM43 TMEM45A TMEM47 TMEM68 TMLHE TMOD3 TMPRSS4 TMPRSS6 TMTC3 TMX3 TNC TNFAIP1 TNFAIP3 TNFRSF10B TNFRSF19 TNFRSF4 TNFRSF6B TNIP3 TNNC1 TNNT3 TNRC6A TNS4 TNXB TOM1L1 TOP2A TOP2B TOR2A TOX TP53BP2 TP53I3 TPCN1 TPCN2 TPP1 TPP2 TPPP3 TPT1 TRABD2B TRAF2 TRAK2 TRAM2 TRAPPC8 TREM2 TRHDE TRIB2 TRIL TRPA1 TRPC1 TRPC6 TRPM5 TRPS1 TRRAP TSC22D3 TSGA10 TSHZ1 TSHZ3 TSLIG3B TSPAN1 TSPAN14 TSPAN18 TSPAN32 TSPAN4 TSPAN6 TSPAN9 TTC28 TTK TTYH3 TUBGCP6 TUFT1 TXN2 TXNIP TXNRD3 TYRO3 UACA UBA52 UBASH3B UBE3D UBTD2 UBXN10 UBXN11 UGGT2 UGT8 UHMK1 UHRF1 ULK2 UNC13C UNC13D UPB1 UPP2 UROD USP1 USP12 USP18 USP46 USP53 USP54 UTRN UXS1 VASH1 VASH2 VAT1 VAT1L VAV3 VCAM1 VCAN VGLL3 VGLL4 VILL VIM VIPR2 VPS36 VPS37B VSTM4 VTN VWA3A VWA8 WASHC3 WDR47 WDR86 WDR91 WFDC1 WFS1 WIF1 WNT5A WSCD1 WSCD2 WWC2 WWC3 WWP1 XDH XK YBX3 YEATS2 YIPF1 ZBBX ZBTB1 ZBTB10 ZBTB16 ZBTB18 ZBTB37 ZBTB42 ZBTB47 ZC2HC1A ZC2HC1C ZC3H12A ZC3H12B ZC3H12D ZC4H2 ZCCHC24 ZCCHC8 ZDHHC2 ZDHHC5 ZDHHC8 ZEB2 ZFP36L1 ZFPM2 ZFYVE16 ZFYVE9 ZHX1 ZHX2 ZMYND11 ZNF185 ZNF236 ZNF366 ZNF423 ZNF516 ZNF518B ZNF521 ZNF532 ZNF618 ZNF628 ZNF827 ZYX
